Paper: PMC5771626
Gene lists read by software from the paper's tables and supplementary files (Rummagene). Names were converted to human gene symbols, whatever the organism studied; row order is not kept.

Column: pone.0191377.s019.docx-0-Gene
Caption: carcinoma was indicated in Tomlin’s dataset as well. All the results are summarized in **S11 Table**  Differential expression analyses of elongation factors in prostate cancer.(DOCX)  Click here for additional data file
Genes (5): EEF1A2, EEF1D, EEF1E1, EEF1G, EEF2

Column: pone.0191377.s013.docx-0-Gene; pone.0191377.s010.docx-0-Gene; pone.0191377.s018.docx-0-Gene; pone.0191377.s016.docx-0-Gene; pone.0191377.s023.docx-0-Gene; and 1 more
Caption: factors in lung cancer, we analysed OS, FP and PPS for each elongation factor (**S5 Table**)  Kaplan-Meier plotter data showing the correlation between different elongation factors and survival outcomes in lung cancer.Abbreviations: OS: overall survival; RFS: relapse free survival; DMFS: distant metastasis free survival; PPS: post progression survival; HR: Hazard radio; CI: Confidence interval.(DOCX)  Click here for additional data file
Genes (7): EEF1A1, EEF1A2, EEF1B2, EEF1D, EEF1E1, EEF1G, EEF2

Column: pone.0191377.s021.docx-0-Gene
Caption: revealed that a number of elongation factors show differential expression in lymphomas as well (**S13 Table**)  Differential expression analyses of elongation factors in lymphoma.(DOCX)  Click here for additional data file
Genes (6): EEF1A1, EEF1B2, EEF1D, EEF1E1, EEF1G, EEF2

Column: pone.0191377.s022.docx-0-Gene
Caption: Hendrix’s dataset. EEF1E1 mRNA levels were upregulated in ovarian serous adenocarcinoma in Yoshivara’s study (**S14 Table**)  Differential expression analyses of elongation factors in other cancers.(DOCX)  Click here for additional data file
Genes (5): EEF1A1, EEF1A2, EEF1B2, EEF1D, EEF1E1

Column: pone.0191377.s009.docx-0-Gene
Caption: normal tissue. All the results with corresponding p-values for statistical significance are summarized in **S1 Table**  Differential expression analyses of elongation factors in breast cancer.(DOCX)  Click here for additional data file
Genes (6): EEF1A1, EEF1A2, EEF1B2, EEF1D, EEF1G, EEF2
